Paper: PMC7274902
Source: Rummagene, which extracts columns of genes from supplementary tables. Genes are given as human symbols even where the study used another organism, and not in the table's order.

Column: NIHMS1589186-supplement-9.xlsx-Sheet1-Unnamed_1
Caption: The antibodies and antibody dilutions used in this study are listed in **Supplementary Table S4**
Genes (9): COPS8 COPS3 BAX SNAI1 CUL1 SKP2 BAK1 FBXO22 COPS5
